Paper: PMC7902966
Gene lists read by software from the paper's tables and supplementary files (Rummagene). Names were converted to human gene symbols, whatever the organism studied; row order is not kept.

Column: jad-79-jad200747.pdf-2-CMGA
Genes (31): HBB EXTL2 CLSTN1 CNTF COCH FABP6 CNDP1 GRIA4 CNTN1 CRP IGFBP2 DAG1 ENPP2 CLSTN3 FABP7 C2 IGFBP6 HERC4 FABP5 CNTN2 FABP2 GOLM1 SCN2A FAM3C EFEMP1 CUTA ERVMER34-1 GFAP FBLN1 FMOD AHSG

Column: jad-79-jad200747.pdf-2-IFNB
Genes (34): IL12B NEGR1 IL6R IL27 IL6 JAK1 KLK11 ITIH5 MMRN2 NBL1 KLK9 ITM2B L1CAM LTBP2 MMP9 LAMB2 KLKB1 NCAN IGSF8 NCAM2 NCAM1 IL10 MOG IL17A KLK10 KLK12 ADGRL1 KNG1 IL1A MCAM KLK6 KLK3 ITIH1 MMP2

Column: jad-79-jad200747.pdf-2-NELL2
Genes (29): PRDX4 NEO1 NPTX2 PCSK1 RIMS3 CHGB NEFM NECTIN1 PDYN NPTX1 PTPRN NPTXR PDIA3 NSG1 NPY NGF NEFL PRDX1 SCG2 PRDX3 NRCAM PRDX6 PTGDS PRDX2 PTPRD NEFH PRDX5 NLGN3 SERPINF1
